Paper: PMC11949004
Gene lists read by software from the paper's tables and supplementary files (Rummagene). Names were converted to human gene symbols, whatever the organism studied; row order is not kept.

Column: jciinsight-10-173700-s124.xlsx-table_1-CELL_CYCLE_GO_0007049
Genes (92): CKAP5, H2AX, BRCA1, MLH1, NIPBL, ANLN, SPAG5, CDC6, NEK3, FOXM1, CDKN2A, RAN, GPER1, CHEK1, RBBP4, NEK1, TRIOBP, E2F1, AURKA, CENPF, MCMBP, EP300, SGO1, RBL1, CHEK2, CENPA, CDK5, PRC1, CDK1, CUL4B, SMC1A, WASL, MARK4, ING1, RHOA, NEK2, TAF1, CDC20, CDT1, MCM8, GPSM2, CCAR1, SNX9, PIM1, RGS2, TACC3, MDC1, IKZF1, CDKN3, RBBP8, NEDD9, CDK2, BIRC5, KAT2B, ATM, LATS2, RAD17, AURKB, PPP1CA, TPX2, SRC, E4F1, CCNK, SEPTIN7, TP53, NEK11, ASPM, KIF2C, BORA, TP53BP2, NEK4, HAUS8, BECN1, SMC2, HNRNPU, HMGA2, TFDP1, CDC5L, INO80, BCCIP, BUB1, BRCA2, CETN3, PIN1, TP73, DCTN1, DDIT3, CCNF, PLK1, TERF2, CDK7, CIB1

Column: jciinsight-10-173700-s124.xlsx-table_2-IMMUNE_CHECKPOINT_https_www_sinobiological_com_category_immunecheckpoint-proteins-list
Genes (37): LAG3, LGALS9, ICOSLG, CTLA4, CD80, CD226, CD160, CEACAM1, CD276, TNFSF14, PDCD1LG2, TNFSF4, CD28, CD47, CD48, TNFRSF14, TNFSF9, TIGIT, TNFSF18, CD70, IDO1, TNFRSF9, CD86, VSIR, TNFRSF4, CD27, VTCN1, CD40, TNFRSF18, PVR, BTLA, HAVCR2, CD274, CD40LG, CD244, ICOS, PDCD1

Column: jciinsight-10-173700-s125.xlsx-Figure_1C-cell_cycle; jciinsight-10-173700-s125.xlsx-Figure_S1C-cellcylce
Genes (23): CENPA, CDC20, TACC3, TPX2, FOXM1, NEK2, HMGA2, CDK1, AURKB, CDKN3, BUB1, KIF2C, AURKA, CENPF, E2F1, BIRC5, PLK1, SGO1, ASPM, PRC1, CDK2, LATS2, CDC6

Column: jciinsight-10-173700-s125.xlsx-Figure_1C-immunecheckpoint; jciinsight-10-173700-s125.xlsx-Figure_S1C-immunecheckpoint
Genes (9): CD80, CD28, TNFRSF14, TNFRSF18, CD70, TNFSF14, PDCD1, CD276, CD48
